Paper: PMC8891742
Gene lists read by software from the paper's tables and supplementary files (Rummagene). Names were converted to human gene symbols, whatever the organism studied; row order is not kept.

Column: 41231_2022_Article_110.nxml--Gene_ID
Caption: of 48 cytokines, chemokines, and growth factors. Using this expanded format, a total of **2**  Multiple cytokines and chemokines are significantly suppressed by AMP5A in CL075-stimulated, PMA-differentiated THP-1 cultures. PMA-differentiated THP-1 were exposed to saline or AMP5A and then stimulated with 5 µg/ml CL075 for 24 hours. Cytokine/chemokine release was determined by 48-multi-plex array, and data are presented as fold change ± STD or percent inhibition (n = 3, p-value = ≤ 0.05 for fold change versus theoretical fold change of 1)CXCL10IL6IL12BCCL2CCL7IL1BCCL4CCL3IL12ACXCL9IL1RNTNFCCL5IL27CSF2CSF3IL15CX3CL1IL17FIL18IL5CXCL1TGFACCL22IL2EGF
Genes (26): CSF3 CX3CL1 CXCL9 CCL2 IL5 CCL5 CXCL1 CCL4 IL17F CCL3 TNF EGF CXCL10 TGFA IL6 CSF2 IL18 CCL22 IL27 IL15 IL12A CCL7 IL12B IL2 IL1RN IL1B
